Paper: PMC6659439
Gene lists read by software from the paper's tables and supplementary files (Rummagene). Names were converted to human gene symbols, whatever the organism studied; row order is not kept.

Column: fonc-09-00640.nxml--Symbol
Caption: transcription-PCR (qRT-PCR) (StepOnePlus instrument; Applied Biosystems, Carlsbad, CA). SYBR Green-based primers were used (Qiagen). **Table 2A**  Description of genes analyzed in cisplatin treated H and J cybridsABCC1ALK1BRCA1BMI1CDK2CDKN1A/P21CYP51ADHRS2/HEP27EGFRERBB2ERCC1KAT5/TIP60SFRP1TP53BAXBBC3BCL2L13CASP3CASP9EFEMP1FOXM1MAPK8MAPK10ALASV1GUSBHMBSHPRT1TUBB
Genes (22): GUSB, BBC3, MAPK10, MAPK8, BCL2L13, HMBS, ERCC1, HPRT1, BRCA1, EFEMP1, ERBB2, CASP3, EGFR, CASP9, CDK2, TUBB, BAX, ABCC1, TP53, FOXM1, BMI1, SFRP1
